Paper: PMC6709669
Gene lists read by software from the paper's tables and supplementary files (Rummagene). Names were converted to human gene symbols, whatever the organism studied; row order is not kept.

Column: v1.xml-Table_1-Gene_symbol
Genes (10): CNOT6L, CRIM1, DAZAP1, GJA1, GNG5, MYH9, PHAF1, PTK2, RAD23B, ZYG11B

Column: v1.xml-Table_2-Gene_symbol
Genes (32): ATP9A, CNOT1, CRIP1, CYFIP1, DNMBP, EML1, FADS1, FADS2, GAB3, HELQ, HSPB6, KLHDC10, LPIN1, MAN1A2, MGLL, NMRAL1, NPLOC4, NUP214, P2RX1, PCCB, PDIA3, PNPLA3, POC1B, RPL36, SCAP, SIAE, SOX6, TMEM165, TNRC6B, VPS35L, WIPF1, ZC3HC1
